Paper: PMC12007177
Source: Rummagene, which extracts columns of genes from supplementary tables. Genes are given as human symbols even where the study used another organism, and not in the table's order.

Column: 12967_2025_6450_MOESM12_ESM.docx-0-Gene
Genes (36): GZMH, TIGIT, TNFRSF18, ITM2A, CTLA4, CTSW, KLRD1, FABP5, PGAM1, RGS1, GZMB, CCR7, IFNG, CXCL13, GZMA, PRF1, NR3C1, ANKRD28, NKG7, ALOX5AP, CST7, RBPJ, FKBP5, TCF7, LEF1, KLRK1, CCL3, DUSP4, RNF19A, CPM, KLRB1, ID2, GNLY, COTL1, SELL, ZEB2
